Paper: PMC9971353
Gene lists read by software from the paper's tables and supplementary files (Rummagene). Names were converted to human gene symbols, whatever the organism studied; row order is not kept.

Column: v1.xml-Table_2-Characteristic
Genes (11): AR, CA9, CDX2, ERBB2, GATA3, HNF1B, KRT7, MUC6, PAX8, SATB2, VIM
